Paper: PMC7385331
Source: Rummagene, which extracts columns of genes from supplementary tables. Genes are given as human symbols even where the study used another organism, and not in the table's order.

Column: 40262_2020_Article_926.nxml--Enzyme
Caption: Relevant information on the specificity of all substrates analyzed are outlined in Table **1**  Enzyme specificities of clinical index substrates and additional victim drugsCYP1A2CYP2C9CYP3ACYP3ACYP1A2CYP2D6CYP2C19CYP2C9
Genes (5): CYP1A2, CYP3A4, CYP2C9, CYP2C19, CYP2D6
